Paper: PMC3366933
Gene lists read by software from the paper's tables and supplementary files (Rummagene). Names were converted to human gene symbols, whatever the organism studied; row order is not kept.

Column: pone.0038367.s017.xls-Sheet1-Genes
Caption: STAT-2, IRF-1, IRF-7, and Oct-1 with GAPDH as internal control. Primers were listed in **Table S3**  Primers for real-time quantitative RT-PCR. (XLS)  Click here for additional data file
Genes (9): CCL8, CXCL10, CXCL11, GAPDH, IFNB1, IL15, IRF1, IRF7, TNFSF10
